Paper: PMC12345175
Gene lists read by software from the paper's tables and supplementary files (Rummagene). Names were converted to human gene symbols, whatever the organism studied; row order is not kept.

Column: mbio.00849-25-s0005.csv--Table_S3_Differentiation_of_macrophage_cell_types
Genes (127): ADAM8, ADTRP, ALDH3B1, ALOX5AP, AMPD3, APBB1IP, APOE, ARHGAP22, ARID5A, ARRB2, BATF, BID, BIRC3, BST2, C1QA, C1QB, C1QC, C5AR1, CAPG, CCL2, CCL8, CCR1, CCR3, CCR5, CD14, CD163, CD274, CD300LF, CD33, CD37, CD68, CD80, CDCA5, CH25H, CLEC10A, CORO1A, CSF2RA, CSF2RB, CSF3R, CTSB, CTSC, CTSS, CTSZ, CXCL14, CXCL16, CYBB, DOK3, EBI3, EGR3, ENTPD1, FCER1G, FCGR2B, FERMT3, FGL2, FGR, FMNL1, FOLR2, FPR1, GLIPR1, GPNMB, GPR132, GPR35, GPR84, HCK, HMOX1, HRH1, ICAM1, IL13RA1, IL17RA, IL1A, IL1B, IL1R2, IL1RN, IL6, IRF8, ITGAM, ITGB2, ITGB3, JAK3, LAPTM5, LCP1, LCP2, LRRC25, LYN, LYVE1, MAFB, MMP9, MRC1, MS4A7, MSR1, NCF1, NCF2, NFKBID, NFKBIE, NFKBIZ, NLRP3, NMRK1, NOD2, NOS2, NRROS, OSM, PDK4, PIK3AP1, PIK3R5, PLAUR, PTCRA, PTPN22, RAC2, RUNX1, S100A8, S100A9, SELL, SIGLEC1, SLC11A1, SPI1, SPP1, STAB1, SYK, TBXAS1, THEMIS2, TLR2, TMEM176B, TRAF1, TREM1, TYROBP, VAV1, VSIG4
